Gene lists read by software from the paper's tables and supplementary files (Rummagene). Names were converted to human gene symbols, whatever the organism studied; row order is not kept.

Genes (8): AOPEP, DENND1A, FSHR, HMGA2, KRR1, THADA, TOX3, YAP1
Column: 41467_2025_Article_62884.nxml-Table_1-Genes_in_the_locus

Genes (12): AOPEP, DENND1A, ERBB4, FSHB, FSHR, HMGA2, INSR, KRR1, LHCGR, THADA, TOX3, YAP1
Column: 41467_2025_62884_MOESM3_ESM.xlsx-SD2-PCOS_GWAS_locus

Genes (95): ABCA1, ADGRD1, ADGRG2, ADRA2A, ALDH3A2, AMDHD1, ANKFN1, APCDD1, BRINP2, CAMK2N1, CCL22, CGA, CHRNA7, CIMIP2B, CLDN1, CLGN, CNR1, CXCR4, CYP17A1, CYP21A2, DAAM2, DACH2, DACT1, DKK2, DOC2B, EGFR, EGR1, FDX1, FGF13, FST, FZD4, FZD7, GABBR2, GCNA, GDF10, GNG2, GNRHR, GPR37, GRAMD1B, GREM2, GRIN3A, HLF, HSD3B2, ID1, ID3, IL7R, ISM1, KCND2, KITLG, KLHL4, LYVE1, MERTK, MME, MMP10, MYH7B, NEFL, NEK6, NRCAM, NXN, OSBPL6, PCDH18, PDE7B, PDGFD, PRKAR2B, PRSS23, PTP4A1, PXYLP1, RAN, RFLNB, RGS5, SERPINB8, SERPINE2, SERPINI1, SESN3, SGMS1, SLC20A2, SLC35D1, SLC47A1, SPRR1B, SPRY2, STX2, TAC1, TENT5A, TESK1, TFPI2, TNFAIP3, TNFRSF12A, TNFRSF19, UNC5B, UTS2, VEGFC, VGF, WNT4, ZNF385A, ZNF436
Column: 41467_2025_62884_MOESM3_ESM.xlsx-SD15-Gene_ID

Genes (96): ABCA1, ADGRD1, ADGRG2, ADRA2A, ALDH3A2, AMDHD1, ANKFN1, APCDD1, BRINP2, CAMK2N1, CCL22, CGA, CHRNA7, CIMIP2B, CLDN1, CLGN, CNR1, CXCR4, CYP17A1, CYP21A2, DAAM2, DACH2, DACT1, DKK2, DOC2B, EGFR, EGR1, FDX1, FGF13, FST, FZD4, FZD7, GABBR2, GCNA, GDF10, GNG2, GNRHR, GPR37, GRAMD1B, GREM2, GRIN3A, HLF, HSD3B2, ID1, ID3, IL7R, ISM1, KCND2, KITLG, KLHL4, LYVE1, MERTK, MME, MMP10, MYH7B, NEFL, NEK6, NRCAM, NXN, OSBPL6, PCDH18, PDE10A, PDE7B, PDGFD, PRKAR2B, PRSS23, PTP4A1, PXYLP1, RAN, RFLNB, RGS5, SERPINB8, SERPINE2, SERPINI1, SESN3, SGMS1, SLC20A2, SLC35D1, SLC47A1, SPRR1B, SPRY2, STX2, TAC1, TENT5A, TESK1, TFPI2, TNFAIP3, TNFRSF12A, TNFRSF19, UNC5B, UTS2, VEGFC, VGF, WNT4, ZNF385A, ZNF436
Column: 41467_2025_62884_MOESM3_ESM.xlsx-SD15-Gene_Name

Genes (31): AOPEP, ARL14EP, BCAS1, BIRC3, CTSB, DENND1A, FDFT1, FSHR, GATA4, GLIPR1, GLIPR1L2, GTF2A1L, HMGA2, IKZF4, IRF1, KCNA4, KRR1, LHCGR, MMP19, MPPED2, NEIL2, PMEL, RAB5B, RAD50, STON1, STON1-GTF2A1L, THADA, TOX3, YAP1, ZFP36L2, ZNF217
Column: 41467_2025_62884_MOESM4_ESM.xlsx-H295R_inc_Age_5PC-Gene; 41467_2025_62884_MOESM4_ESM.xlsx-H295_incAge_BMI_5PC-Gene

Genes (32): AOPEP, ARL14EP, BCAS1, BIRC3, CDK2, CTSB, DENND1A, DGKA, FDFT1, FSHB, FSHR, GATA4, GLIPR1, GLIPR1L2, GTF2A1L, HMGA2, IKZF4, IL5, IRF1, KCNA4, KRR1, LHCGR, NEIL2, PYM1, RAB5B, RAD50, STON1, SUOX, THADA, TOX3, YAP1, ZFP36L2
Column: 41467_2025_62884_MOESM4_ESM.xlsx-H295R_dec_Age_5PC-Gene; 41467_2025_62884_MOESM4_ESM.xlsx-H295_dec_Age_BMI_5PC-Gene

Genes (28): AOPEP, ARL14EP, BCAS1, BIRC3, CAPS2, CDK2, CTSB, DENND1A, DGKA, FSHR, GATA4, GLIPR1, GLIPR1L2, GTF2A1L, HMGA2, IRF1, KRR1, LHCGR, MPPED2, NEIL2, PYM1, RAB5B, STON1, STON1-GTF2A1L, THADA, TOX3, YAP1, ZFP36L2
Column: 41467_2025_62884_MOESM4_ESM.xlsx-COV_inc_Age_5PC-Gene; 41467_2025_62884_MOESM4_ESM.xlsx-COV_inc_Age_BMI_5PC-Gene

Genes (26): AOPEP, ARL14EP, BCAS1, BIRC3, CDK2, CTSB, DENND1A, FDFT1, FSHR, GATA4, GLIPR1, GLIPR1L2, GTF2A1L, HMGA2, IKZF4, IL5, IRF1, KRR1, LHCGR, MPPED2, NEIL2, STON1, THADA, TOX3, YAP1, ZFP36L2
Column: 41467_2025_62884_MOESM4_ESM.xlsx-COV_dec_Age_5PC-Gene; 41467_2025_62884_MOESM4_ESM.xlsx-COV_dec_Age_BMI_5PC-Gene

Genes (5): BCAS1, DENND1A, GATA4, HCRT, LHCGR
Column: 41467_2025_62884_MOESM6_ESM.pdf-0-Gene_s_associated

Genes (27): KRT1, KRT10, KRT14, KRT15, KRT16, KRT17, KRT18, KRT19, KRT20, KRT23, KRT24, KRT25, KRT26, KRT27, KRT3, KRT31, KRT32, KRT34, KRT36, KRT37, KRT38, KRT39, KRT4, KRT40, KRT5, KRT7, KRT9
Column: 41467_2025_62884_MOESM7_ESM.xlsx-Figure_5d-Sample_Name

Genes (19): FAU, HTR1E, PSMD1, RPS13, RPS15, RPS16, RPS17, RPS18, RPS19, RPS20, RPS21, RPS23, RPS24, RPS25, RPS26, RPS27, RPS28, RPS29, RPS5
Column: 41467_2025_62884_MOESM7_ESM.xlsx-Supplementary_Figures_24_27-Sample_Name

Genes (18): FAU, HTR1E, RPS13, RPS15, RPS16, RPS17, RPS18, RPS19, RPS20, RPS21, RPS23, RPS24, RPS25, RPS26, RPS27, RPS28, RPS29, RPS5
Column: 41467_2025_62884_MOESM7_ESM.xlsx-HEK_Samples-S1

Paper: PMC12361435
